Paper: PMC11652373
Gene lists read by software from the paper's tables and supplementary files (Rummagene). Names were converted to human gene symbols, whatever the organism studied; row order is not kept.

Column: DataSheet1.xlsx-TSSC4_KO_vs_WT_deg_up-gene_id
Genes (771): ABCA10, ABCG2, ABLIM3, ABTB2, ACTA2, ACTBL2, ACTC1, ACTG2, ACTN1, ACTN4, ADAM19, ADAMTS15, ADAMTS16, ADAMTS5, ADAT3, ADGRE1, ADGRL3, ADM2, ADORA1, AGRN, AGTR1, AJUBA, AKR1B1, AKR1B10, ALDH1B1, ALPK2, ALPP, AMIGO2, AMOTL2, AMTN, ANGPTL2, ANKRD2, ANKRD30B, ANO2, ANPEP, ANTXR2, ANXA3, AP1M2, ARHGAP22, ARHGAP23, ARHGAP31, ARHGAP39, ARHGAP45, ARHGDIA, ARHGDIB, ARL2BP, ARL4C, ARMC5, ARMC9, ARNT2, ARSI, ATOH8, ATOSB, ATOX1, ATP13A3, ATP5ME, ATP8B1, AURKAIP1, AXL, BACH2, BAMBI, BAX, BBC3, BCAM, BCAR1, BCAR3, BCAT1, BCL2L1, BCL9L, BDNF, BEGAIN, BEST3, BFSP1, BMP4, BRI3, C11orf68, C19orf53, C6orf141, C8orf82, CACNG6, CADM1, CAPN5, CAPSL, CARD11, CATSPER1, CAV1, CAVIN1, CAVIN3, CBARP, CCDC102A, CCDC124, CCDC137, CCDC71L, CCDC85A, CCDC85B, CCDC85C, CCDC86, CCN1, CCND1, CD151, CD163L1, CD33, CD70, CDA, CDC34, CDC37, CDC42EP1, CDC42EP3, CDCP1, CDH13, CDH2, CDKN2B, CEBPD, CFL1, CGB8, CHAC1, CHCHD10, CHMP6, CHPF, CHPF2, CHST11, CHST2, CHST3, CHST7, CIAO2B, CITED4, CLDN1, CLDN23, CLIP2, CLSTN2, CMTM3, CMTM7, CNIH3, CNN1, CNN2, COL16A1, COL5A1, COL5A2, COL6A2, COTL1, COX6A1, COXFA4L3, CPA3, CPA4, CPE, CREB3L1, CRISPLD2, CSDC2, CSF2, CSRP1, CTNNA2, CTSD, CTU1, CTXN1, CXCL11, CXXC5, CYBA, CYP2J2, CYP51A1, CYTH1, DAPK3, DBN1, DCBLD1, DCBLD2, DDAH2, DDRGK1, DGKZ, DISC1, DKK1, DKK3, DLX1, DLX2, DNAH5, DOCK2, DOHH, DOK7, DOP1B, DPYSL3, DRAM1, DRAP1, DUS3L, DUSP23, DUSP4, EBI3, EDF1, EDN1, EEPD1, EHD1, EHD3, EIF3C, EIF6, ELAPOR1, ELFN2, ELOVL2, EMC6, EMILIN2, EMP1, EN1, ENC1, EPAS1, EPHA2, EPHB2, EREG, ESM1, ETS1, ETV5, EVA1A, EVA1B, EVI2B, EXT1, F2R, F3, FADD, FADS3, FAM171A1, FAM171A2, FAM174C, FAM222A, FAM241B, FAM43B, FBLIM1, FBLN2, FBRS, FBRSL1, FBXL19, FGF1, FHOD3, FIBCD1, FJX1, FKBP2, FLG, FLI1, FLNA, FLNC, FMN1, FNDC10, FOLR1, FOSL1, FOXD1, FOXL2, FOXO1, FOXQ1, FRMD4A, FRMD6, FSCN1, FSTL3, FTH1, FUOM, FUT8, FZD2, FZD7, FZD8, GAB2, GADD45A, GADD45B, GAS6, GASK1B, GBP1, GBX2, GDA, GDF15, GET4, GLIPR1, GLIS1, GLMP, GNG5, GPNMB, GPR17, GPR176, GPR39, GPR68, GPRC5B, GPSM3, GRAMD2B, GSTM4, H1-10, H2AC6, H2AJ, H2BC11, H2BC12, H2BC4, H2BC5, H2BC8, H3C13, HABP4, HEG1, HHAT, HIVEP3, HKDC1, HMGA1, HMGA2, HOMER2, HOMER3, HOXA1, HOXC13, HRCT1, HRK, HSPB1, HTR1D, HTR7, ICAM1, ID1, ID3, IDO1, IER3, IER5, IER5L, IFFO2, IFI16, IFI35, IGF2BP2, IGFBP4, IGFBP6, IGFBP7, IGFN1, IL11, IL15RA, IL17RD, IL1A, IL1RAP, IL27RA, IL31RA, IL6, INPP4B, INPPL1, INSYN2B, IQCJ-SCHIP1, IRF2BPL, IRS1, ITGA3, ITGA5, ITGB2, ITGB3, ITGB4, ITPK1, JAG1, JPH2, JUN, JUP, KBTBD11, KCNA7, KCNAB2, KCNJ12, KCNK2, KCNMA1, KDM8, KIAA2012, KIFC3, KLC2, KLF16, KLF2, KLHL33, KRT17, KRT7, KRT75, KRT80, KRT81, LAMA4, LAMC2, LASP1, LBH, LENG1, LGALS1, LHFPL6, LIMD2, LIMK1, LIMS2, LIPH, LMNTD1, LOC124904411, LOXL1, LOXL2, LOXL4, LPCAT2, LRFN4, LRIG1, LRRC15, LRRC2, LRRC61, LSM7, LTBP2, LY6K, LYPD1, LZTS3, MAFB, MAP1S, MAP2K2, MAP2K3, MAP3K10, MAP7D1, MARCKS, MAZ, MCRIP1, MDK, ME3, MEAK7, METRNL, MEX3D, MFGE8, MGAT2, MGLL, MICAL2, MICALL1, MKX, MME, MMP13, MMP14, MMP15, MMP2, MPG, MPP7, MPRIP, MRAS, MRPL12, MRPL23, MRPL28, MRPS24, MRPS34, MSRA, MSRB3, MTCL1, MTSS2, MVP, MX1, MYADM, MYEOV, MYH15, MYH9, MYL9, MYLK, MYPN, MYRIP, NAA38, NCKAP5L, NCOR2, NDST1, NDUFA1, NDUFS6, NECTIN2, NEDD9, NEK6, NFKBIB, NFKBIE, NGF, NHP2, NICOL1, NID1, NIPAL4, NKX2-8, NKX6-1, NLRP1, NME3, NMT2, NPAS1, NPY4R, NRG1, NRP2, NSFL1C, NT5E, NTN1, NTN4, NUAK1, NUAK2, NUDT1, NUDT3, NUPR1, NXN, NYAP2, ODAD2, OLFML2B, OSCAR, OST4, OTUD1, P2RY2, PADI1, PADI3, PAPSS2, PARL, PARP10, PCDH7, PCDHB2, PCED1B, PDCD1LG2, PDE2A, PDF, PDGFC, PDLIM7, PDZD2, PEA15, PET117, PFDN2, PFDN6, PGBD5, PHETA1, PHLDA2, PHLDA3, PHLDB1, PIK3CD, PINK1, PKD1L1, PKIG, PLB1, PLEC, PLEK2, PLEKHA6, PLEKHO1, PLK2, PLK3, PLPP3, PML, POLR2F, POLR2L, POPDC3, POSTN, POU3F2, PPDPF, PPM1H, PPP1R13L, PPP1R14B, PPP1R15A, PRAG1, PRDM1, PRDM8, PRICKLE1, PRKAG2, PRKCH, PRKD1, PROC, PRR12, PRR16, PRRX1, PRSS12, PSENEN, PSG1, PSG4, PSG5, PSMB10, PSORS1C1, PTCHD4, PTGER4, PTGES, PTGFR, PTHLH, PTPN22, PTPRE, PTPRG, PTPRJ, PTPRS, PTPRZ1, PTX3, PXDC1, PXN, RAB3B, RAB3IL1, RAB43, RAB5IF, RABEP2, RAC2, RAMP1, RANGAP1, RAPGEF3, RARRES2, RASL11A, RASSF10, RASSF5, RBM24, RBM42, RBM47, RCAN2, RELB, RERE, RFTN1, RGS19, RGS4, RHOJ, RIN1, RIN3, RIPK4, RNF144B, ROMO1, ROR1, RPL26, RPL36, RPL36AL, RPL8, RPS19BP1, RPS28, RPS6KA2, RPS6KA4, RRAD, RRAS, RRBP1, RRP7A, RTN1, RTN4RL2, RUNX2, RYR2, S100A2, S100A6, S1PR1, SAA2, SACK1G, SAMD4A, SART1, SCAF1, SCAND1, SCARF2, SCG5, SCN1A, SCN1B, SCX, SDR16C5, SECTM1, SEMA5A, SEMA7A, SERPINB8, SERPINE1, SERPINH1, SH2B3, SH2D5, SH3BGRL3, SH3KBP1, SH3TC2, SHANK3, SHB, SHC3, SHISA2, SHROOM2, SIGIRR, SIPA1, SLC16A2, SLC19A1, SLC1A3, SLC2A12, SLC2A4RG, SLC45A3, SLIT2, SLX9, SMAD6, SMAD7, SMAGP, SMIM3, SNRNP35, SNX18, SOCS2, SOX15, SP8, SPATC1L, SPECC1, SPHK1, SPOCD1, SPRED3, SPRY2, SPRY4, SPSB2, SRF, SRPX, SRXN1, STC2, STK10, STK32C, STUB1, STX11, STXBP6, SULT1E1, SYNC, SYNJ2, SYT11, SYT15B, SYTL2, TAF10, TAGLN, TBX15, TBX2, TENM2, TENM3, TENT5B, TFEB, TFPT, TGFA, TGFB1, TGFB1I1, TGFB2, TGFBR3L, TGM1, THBS1, THRB, THSD1, THSD4, TIAM2, TIMP3, TINAGL1, TIPE3, TLE4, TMC5, TMEM132A, TMEM158, TMEM160, TMEM171, TMEM184B, TMEM238, TMEM255B, TMSB10, TNC, TNFRSF12A, TNFRSF21, TNFSF9, TNNC1, TNRC18, TOR4A, TOX2, TPBG, TPGS1, TPM1, TPM2, TPRA1, TPST2, TRHDE, TRIM8, TRIO, TRMT61A, TRNP1, TRPC4, TRPC6, TSPAN10, TSR3, TUBB2A, TUBB6, TUFT1, TUSC1, TXNDC5, UBALD1, UBASH3B, UBE2L6, UBTD1, UCN2, ULBP2, UQCC3, VASN, VASP, VAT1, VCAN, VDR, VEGFC, VSIR, WARS1, WDR1, WDR18, WDR74, WTIP, WWC1, XDH, YJU2, ZFPL1, ZFPM1, ZNF205, ZNF358, ZNF365, ZNF414, ZNF428, ZNF516, ZNF579, ZNF628, ZNF775, ZNF787, ZNF865, ZNHIT2, ZNRD2, ZNRF1, ZSWIM4, ZYX

Column: DataSheet1.xlsx-TSSC4_KO_vs_WT_deg_up-gene_name
Genes (770): ABCA10, ABCG2, ABLIM3, ABTB2, ACTA2, ACTBL2, ACTC1, ACTG2, ACTL10, ACTN1, ACTN4, ADAM19, ADAMTS15, ADAMTS16, ADAMTS5, ADAT3, ADGRE1, ADGRL3, ADM2, ADORA1, AGRN, AGTR1, AJUBA, AKR1B1, AKR1B10, ALDH1B1, ALPK2, ALPP, AMIGO2, AMOTL2, AMTN, ANGPTL2, ANKRD2, ANKRD30B, ANO2, ANPEP, ANTXR2, ANXA3, AP1M2, ARHGAP22, ARHGAP23, ARHGAP31, ARHGAP39, ARHGAP45, ARHGDIA, ARHGDIB, ARL2BP, ARL4C, ARMC5, ARMC9, ARNT2, ARSI, ATOH8, ATOSB, ATOX1, ATP13A3, ATP5ME, ATP8B1, AURKAIP1, AXL, BACH2, BAMBI, BAX, BBC3, BCAM, BCAR1, BCAR3, BCAT1, BCL2L1, BCL9L, BDNF, BEGAIN, BEST3, BFSP1, BMP4, BRI3, C11orf68, C19orf53, C6orf141, C8orf82, CACNG6, CADM1, CAPN5, CAPSL, CARD11, CATSPER1, CAV1, CAVIN1, CAVIN3, CBARP, CCDC102A, CCDC124, CCDC137, CCDC71L, CCDC85A, CCDC85B, CCDC85C, CCDC86, CCN1, CCND1, CD151, CD163L1, CD33, CD70, CDA, CDC34, CDC37, CDC42EP1, CDC42EP3, CDCP1, CDH13, CDH2, CDKN2B, CEBPD, CFL1, CGB8, CHAC1, CHCHD10, CHMP6, CHPF, CHPF2, CHST11, CHST2, CHST3, CHST7, CIAO2B, CITED4, CLDN1, CLDN23, CLIP2, CLSTN2, CMTM3, CMTM7, CNIH3, CNN1, CNN2, COL16A1, COL5A1, COL5A2, COL6A2, COTL1, COX6A1, COXFA4L3, CPA3, CPA4, CPE, CREB3L1, CRISPLD2, CSDC2, CSF2, CSRP1, CTNNA2, CTSD, CTU1, CTXN1, CXCL11, CXXC5, CYBA, CYP2J2, CYP51A1, CYTH1, DAPK3, DBN1, DCBLD1, DCBLD2, DDAH2, DDRGK1, DGKZ, DISC1, DKK1, DKK3, DLX1, DLX2, DNAH5, DOCK2, DOHH, DOK7, DOP1B, DPYSL3, DRAM1, DRAP1, DUS3L, DUSP23, DUSP4, EBI3, EDF1, EDN1, EEPD1, EHD1, EHD3, EIF3C, EIF6, ELAPOR1, ELFN2, ELOVL2, EMC6, EMILIN2, EMP1, EN1, ENC1, EPAS1, EPHA2, EPHB2, EREG, ESM1, ETS1, ETV5, EVA1A, EVA1B, EVI2B, EXT1, F2R, F3, F8A2, FADD, FADS3, FAM171A1, FAM171A2, FAM174C, FAM222A, FAM241B, FAM43B, FBLIM1, FBLN2, FBRS, FBRSL1, FBXL19, FGF1, FHOD3, FIBCD1, FJX1, FKBP2, FLG, FLI1, FLNA, FLNC, FMN1, FNDC10, FOLR1, FOSL1, FOXD1, FOXL2, FOXO1, FOXQ1, FRMD4A, FRMD6, FSCN1, FSTL3, FTH1, FUOM, FUT8, FZD2, FZD7, FZD8, GAB2, GADD45A, GADD45B, GAS6, GASK1B, GBP1, GBX2, GDA, GDF15, GET4, GLIPR1, GLIS1, GLMP, GNG5, GPNMB, GPR17, GPR176, GPR39, GPR68, GPRC5B, GPSM3, GRAMD2B, GSTM4, H1-10, H2AC6, H2AJ, H2BC11, H2BC12, H2BC5, H3C13, HABP4, HEG1, HHAT, HIVEP3, HKDC1, HMGA1, HMGA2, HOMER2, HOMER3, HOXA1, HOXC13, HRCT1, HRK, HSPB1, HTR1D, HTR7, ICAM1, ID1, ID3, IDO1, IER3, IER5, IER5L, IFFO2, IFI16, IFI35, IGF2BP2, IGFBP4, IGFBP6, IGFBP7, IGFN1, IL11, IL15RA, IL17RD, IL1A, IL1RAP, IL27RA, IL31RA, IL6, INPP4B, INPPL1, INSYN2B, IQCJ-SCHIP1, IRF2BPL, IRS1, ITGA3, ITGA5, ITGB2, ITGB3, ITGB4, ITPK1, JAG1, JPH2, JUN, JUP, KBTBD11, KCNA7, KCNAB2, KCNJ12, KCNK2, KCNMA1, KDM8, KIAA2012, KIFC3, KLC2, KLF16, KLF2, KLHL33, KRT17, KRT7, KRT75, KRT80, KRT81, LAMA4, LAMC2, LASP1, LBH, LENG1, LGALS1, LHFPL6, LIMD2, LIMK1, LIMS2, LIPH, LMNTD1, LOXL1, LOXL2, LOXL4, LPCAT2, LRFN4, LRIG1, LRRC15, LRRC2, LRRC61, LSM7, LTBP2, LY6K, LYPD1, LZTS3, MAFB, MAP1S, MAP2K2, MAP2K3, MAP3K10, MAP7D1, MARCKS, MAZ, MCRIP1, MDK, ME3, MEAK7, METRNL, MEX3D, MFGE8, MGAT2, MGLL, MICAL2, MICALL1, MKX, MME, MMP13, MMP14, MMP15, MMP2, MPG, MPP7, MPRIP, MRAS, MRPL12, MRPL23, MRPL28, MRPS24, MRPS34, MSRA, MSRB3, MTCL1, MTSS2, MVP, MX1, MYADM, MYEOV, MYH15, MYH9, MYL9, MYLK, MYPN, MYRIP, NAA38, NCKAP5L, NCOR2, NDST1, NDUFA1, NDUFS6, NECTIN2, NEDD9, NEK6, NFKBIB, NFKBIE, NGF, NHP2, NICOL1, NID1, NIPAL4, NKX2-8, NKX6-1, NLRP1, NME3, NMT2, NPAS1, NPY4R, NRG1, NRP2, NSFL1C, NT5E, NTN1, NTN4, NUAK1, NUAK2, NUDT1, NUDT3, NUPR1, NXN, NYAP2, ODAD2, OLFML2B, OSCAR, OST4, OTUD1, P2RY2, PADI1, PADI3, PAPSS2, PARL, PARP10, PCDH7, PCDHB2, PCED1B, PDCD1LG2, PDE2A, PDF, PDGFC, PDLIM7, PDPK1, PDZD2, PEA15, PET117, PFDN2, PFDN6, PGBD5, PHETA1, PHLDA2, PHLDA3, PHLDB1, PIK3CD, PINK1, PKD1L1, PKIG, PLB1, PLEC, PLEK2, PLEKHA6, PLEKHO1, PLK2, PLK3, PLPP3, PML, POLR2F, POLR2L, POPDC3, POSTN, POU3F2, PPDPF, PPM1H, PPP1R13L, PPP1R14B, PPP1R15A, PRAG1, PRDM1, PRDM8, PRICKLE1, PRKAG2, PRKCH, PRKD1, PROC, PRR12, PRR16, PRRX1, PRSS12, PSENEN, PSG1, PSG4, PSG5, PSMB10, PSORS1C1, PTCHD4, PTGER4, PTGES, PTGFR, PTHLH, PTPN22, PTPRE, PTPRG, PTPRJ, PTPRS, PTPRZ1, PTX3, PXDC1, PXN, RAB3B, RAB3IL1, RAB43, RAB5IF, RABEP2, RAC2, RAMP1, RANGAP1, RAPGEF3, RARRES2, RASL11A, RASSF10, RASSF5, RBM24, RBM42, RBM47, RCAN2, RELB, RERE, RFTN1, RGS19, RGS4, RHOJ, RIN1, RIN3, RIPK4, RNF144B, ROMO1, ROR1, RPL26, RPL36, RPL36AL, RPL8, RPS19BP1, RPS28, RPS6KA2, RPS6KA4, RRAD, RRAS, RRBP1, RRP7A, RTN1, RTN4RL2, RUNX2, RYR2, S100A2, S100A6, S1PR1, SAA2, SACK1G, SAMD4A, SART1, SCAF1, SCAND1, SCARF2, SCG5, SCN1A, SCN1B, SCX, SDR16C5, SECTM1, SEMA5A, SEMA7A, SERPINB8, SERPINE1, SERPINH1, SH2B3, SH2D5, SH3BGRL3, SH3KBP1, SH3TC2, SHANK3, SHB, SHC3, SHISA2, SHROOM2, SIGIRR, SIPA1, SLC16A2, SLC19A1, SLC1A3, SLC2A12, SLC2A4RG, SLC45A3, SLIT2, SLX9, SMAD6, SMAD7, SMAGP, SMIM3, SNRNP35, SNX18, SOCS2, SOX15, SP8, SPATC1L, SPECC1, SPHK1, SPOCD1, SPRED3, SPRY2, SPRY4, SPSB2, SRF, SRPX, SRXN1, STC2, STK10, STK32C, STUB1, STX11, STXBP6, SULT1E1, SYNC, SYNJ2, SYT11, SYTL2, TAF10, TAGLN, TBX15, TBX2, TENM2, TENM3, TENT5B, TFEB, TFPT, TGFA, TGFB1, TGFB1I1, TGFB2, TGFBR3L, TGM1, THBS1, THRB, THSD1, THSD4, TIAM2, TIMP3, TINAGL1, TIPE3, TLE4, TMC5, TMEM132A, TMEM158, TMEM160, TMEM171, TMEM184B, TMEM238, TMEM255B, TMSB10, TNC, TNFRSF12A, TNFRSF21, TNFSF9, TNNC1, TNRC18, TOR4A, TOX2, TPBG, TPGS1, TPM1, TPM2, TPRA1, TPST2, TRHDE, TRIM8, TRIO, TRMT61A, TRNP1, TRPC4, TRPC6, TSPAN10, TSR3, TUBB2A, TUBB6, TUFT1, TUSC1, TXNDC5, UBALD1, UBASH3B, UBE2L6, UBTD1, UCN2, ULBP2, UQCC3, VASN, VASP, VAT1, VCAN, VDR, VEGFC, VSIR, WARS1, WDR1, WDR18, WDR74, WTIP, WWC1, XDH, YJU2, ZFPL1, ZFPM1, ZNF205, ZNF358, ZNF365, ZNF414, ZNF428, ZNF516, ZNF579, ZNF628, ZNF775, ZNF787, ZNF865, ZNHIT2, ZNRD2, ZNRF1, ZSWIM4, ZYX

Column: DataSheet1.xlsx-down-gene_id
Genes (310): ABCA8, ABCB1, ABCB6, ABCC8, ACSL3, ADAM33, ADAMTS6, ADAMTSL1, ADSS1, ALDH3A1, ALDH3A2, ALPL, ANG, ANKRD29, ANKRD36, ANOS1, ANXA10, AP1S3, AQP3, ARHGAP11B, ARHGEF37, ASZ1, ATL1, ATP8A1, BARX1, BICDL1, BMPER, BTG2, C2orf92, C4BPA, C4BPB, C5, C5AR1, C5orf63, CA2, CARF, CATSPERB, CCDC80, CD36, CFAP70, CFTR, CGA, CHRFAM7A, CHRND, CIBAR1, CLK1, CLU, COL14A1, COL15A1, COL25A1, COL2A1, CPS1, CRABP2, CRB1, CREB5, CRLF1, CROT, CSRP2, CTTNBP2, CYB5R2, CYP26B1, CYP4F12, CYP4F3, CYSLTR2, DAB1, DAPL1, DMTN, DPYSL5, DTNA, ECEL1, EEIG2, EFCAB7, EFR3B, EGFLAM, EGLN3, EIF4E3, ELANE, EPB41L4A, EPCAM, EPHX2, ESPN, FA2H, FADS2, FAM110B, FAM117B, FAM13C, FAM163A, FAM184A, FBXO30, FBXO43, FGF10, FMOD, FNDC3A, FOXF1, FOXP2, FREM2, FSIP2, FZD10, FZD3, FZD4, GABRG2, GALNT12, GALNT7, GALNTL6, GATA3, GDAP1, GKAP1, GLUL, GOLGA8A, GPM6B, GPRIN3, GREM2, GSTA4, GXYLT2, HAUS7, HEATR5A, HECTD2, HESX1, HILPDA, HOXC4, HPGD, HPSE2, HS6ST3, HUNK, HYAL1, HYKK, HYLS1, ICA1L, IFNLR1, IGIP, IL17RB, INSL4, IQGAP2, ITGB3BP, ITPRID2, JPH1, KANK4, KANTR, KCNH5, KCNJ11, KIAA0040, KIAA0825, KLHL15, KLHL41, KREMEN1, KRT19, KRT39, LEAP2, LGI3, LOC124904542, LPIN1, LPL, LRATD1, LRP2, LRRC39, LRRN2, LTBP1, LXN, LYLDT1, MAMLD1, MARCOL, MBNL3, MCF2L, MEOX1, MPPED2, MTCP1, MTUS1, MUC1, MUC5B, MYLIP, MYT1L, NDRG2, NHERF1, NIPSNAP3B, NKX3-2, NPNT, NPR1, NQO2, NR2F1, OTUD7A, PCK1, PDE1A, PDE1C, PDE3B, PDE4D, PDE8B, PDK1, PDK3, PDK4, PHOSPHO2, PIP5K1B, PJVK, PKHD1L1, PLA2G3, PLCB1, PLEKHH1, PMS1, POU2F3, PPDPFL, PPEF1, PPFIA4, PPP1R3C, PPP1R3E, PRSS16, PRSS56, PRTFDC1, PTGER2, PTGS1, PTH2R, PTN, PTPRM, PTPRN, RADX, RALGPS1, RAP1GAP, RARRES1, RASGEF1B, RDM1, REDIC1, RERGL, RETREG1, RHOU, RIC3, RIMKLA, RNF223, RNPC3, ROBO2, ROR2, RORC, RRAGD, SALL1, SBSPON, SCD, SCG2, SCIN, SCML1, SEC14L5, SEMA6D, SEPTIN3, SERTM1, SESN3, SGK1, SGO2, SH3RF3, SI, SIAE, SLC16A4, SLC2A13, SLC37A2, SLC47A2, SLF1, SLFN11, SMIM19, SMPDL3B, SNCA, SOAT1, SPAG16, SPARCL1, SPINK13, SPINK5, SPOCK3, SPTSSA, SSTR2, STARD4, STEAP4, STOX2, STXBP1, STXBP5L, SV2B, SV2C, SYT7, TBX1, TBXT, TC2N, TCN1, TDRD6, TENM1, TFAP2C, TFPI, TGFBR3, THEM5, TLE2, TMEM135, TMEM145, TMEM200C, TMOD1, TMPRSS3, TMT1A, TNFRSF11B, TNFRSF19, TRIM29, TRPM6, TSC22D3, TSHR, TTC12, TXNDC16, TXNIP, UCHL1, VAV3, VIT, WFDC2, WNT11, ZBED8, ZFP14, ZFX, ZNF385B, ZNF483, ZNF540, ZNF546, ZNF718

Column: DataSheet1.xlsx-down-gene_name
Genes (309): ABCA8, ABCB1, ABCB6, ABCC8, ACSL3, ADAM33, ADAMTS6, ADAMTSL1, ADSS1, ALDH3A1, ALDH3A2, ALPL, ANG, ANKRD29, ANKRD36, ANOS1, ANXA10, AP1S3, AQP3, ARHGAP11B, ARHGEF37, ASZ1, ATL1, ATP8A1, BARX1, BICDL1, BMPER, BTG2, C2orf92, C4BPA, C4BPB, C5, C5AR1, C5orf63, CA2, CARF, CATSPERB, CCDC39, CCDC80, CD36, CFAP70, CFTR, CGA, CHRFAM7A, CHRND, CIBAR1, CLK1, CLU, COL14A1, COL15A1, COL25A1, COL2A1, CPS1, CRABP2, CRB1, CREB5, CRLF1, CROT, CSRP2, CTTNBP2, CYB5R2, CYP26B1, CYP4F12, CYP4F3, CYSLTR2, DAB1, DAPL1, DMTN, DPYSL5, DTNA, ECEL1, EEIG2, EFCAB7, EFR3B, EGFLAM, EGLN3, EIF4E3, ELANE, EPB41L4A, EPCAM, EPHX2, ESPN, FA2H, FADS2, FAM110B, FAM117B, FAM13C, FAM163A, FAM184A, FBXO30, FBXO43, FGF10, FMOD, FNDC3A, FOXF1, FOXP2, FREM2, FSIP2, FZD10, FZD3, FZD4, GABRG2, GALNT12, GALNT7, GALNTL6, GATA3, GDAP1, GKAP1, GLUL, GOLGA8A, GPM6B, GPRIN3, GREM2, GSTA4, GXYLT2, HAUS7, HEATR5A, HECTD2, HESX1, HILPDA, HOXC4, HPGD, HPSE2, HS6ST3, HUNK, HYAL1, HYKK, HYLS1, ICA1L, IFNLR1, IGIP, IL17RB, INSL4, IQGAP2, ITGB3BP, ITPRID2, JPH1, KANK4, KANTR, KCNH5, KCNJ11, KIAA0040, KIAA0825, KLHL15, KLHL41, KREMEN1, KRT19, KRT39, LEAP2, LGI3, LPIN1, LPL, LRATD1, LRP2, LRRC39, LRRN2, LTBP1, LXN, LYLDT1, MAMLD1, MARCOL, MBNL3, MCF2L, MEOX1, MPPED2, MTCP1, MTUS1, MUC1, MUC5B, MYLIP, MYT1L, NDRG2, NHERF1, NIPSNAP3B, NKX3-2, NPNT, NPR1, NQO2, NR2F1, OTUD7A, PCK1, PDE1A, PDE1C, PDE3B, PDE4D, PDE8B, PDK1, PDK3, PDK4, PHOSPHO2, PIP5K1B, PJVK, PKHD1L1, PLA2G3, PLCB1, PLEKHH1, PMS1, POU2F3, PPDPFL, PPEF1, PPFIA4, PPP1R3C, PPP1R3E, PRSS16, PRSS56, PRTFDC1, PTGER2, PTGS1, PTH2R, PTN, PTPRM, PTPRN, RADX, RALGPS1, RAP1GAP, RARRES1, RASGEF1B, RDM1, REDIC1, RERGL, RETREG1, RHOU, RIC3, RIMKLA, RNF223, RNPC3, ROBO2, ROR2, RORC, RRAGD, SALL1, SBSPON, SCD, SCG2, SCIN, SCML1, SEC14L5, SEMA6D, SERTM1, SESN3, SGK1, SGO2, SH3RF3, SI, SIAE, SLC16A4, SLC2A13, SLC37A2, SLC47A2, SLF1, SLFN11, SMIM19, SMPDL3B, SNCA, SOAT1, SPAG16, SPARCL1, SPINK13, SPINK5, SPOCK3, SPTSSA, SSTR2, STARD4, STEAP4, STOX2, STXBP1, STXBP5L, SV2B, SV2C, SYT7, TBX1, TBXT, TC2N, TCN1, TDRD6, TENM1, TFAP2C, TFPI, TGFBR3, THEM5, TLE2, TMEM135, TMEM145, TMEM200C, TMOD1, TMPRSS3, TMT1A, TNFRSF11B, TNFRSF19, TRIM29, TRPM6, TSC22D3, TSHR, TTC12, TXNDC16, TXNIP, UCHL1, VAV3, VIT, WFDC2, WNT11, ZBED8, ZFP14, ZFX, ZNF385B, ZNF483, ZNF540, ZNF546, ZNF718

Column: DataSheet2.xlsx-SE-GeneID
Genes (193): ABCC6, ABCD4, ABHD5, ACOT9, ACP1, AGAP4, AGAP6, AGO3, ALDH5A1, ANAPC16, ANKMY1, ANXA2, ANXA8, AP1S2, APBB2, APBB3, ARB2A, ARFIP2, ARHGAP12, ARHGAP44, ASCC2, ATG9A, BBOF1, BCS1L, BECN1, BICRA, BTD, C6orf136, CCSER2, CD44, CDKL3, CENPK, CEP57L1, CES4A, CKLF, CNOT1, COASY, CPLANE2, CROCC, CUTC, CYRIB, D2HGDH, DAG1, DBN1, DCAF8, DDX59, DENND4A, DENND4B, DGKH, DIP2C, DMD, DNAAF4, DNAH14, DNAJB14, DNHD1, DRAM1, DSTYK, DTX2, ENDOV, ENTREP3, EPN2, FAM13A, FANCI, FOSL1, GABRE, GAPVD1, GDAP2, GGA1, GSE1, GTF2B, GUK1, HBP1, HEMK1, HIVEP3, HM13, HMGXB4, HORMAD1, HRAS, HSF4, HUWE1, INVS, IRF7, JADE1, KANK1, KANK2, KATNA1, KIAA0753, KMT2E, KYAT1, LOC102724560, MAGOHB, MAPK6, MBNL3, METTL23, MFF, MROH6, MRPL22, MSRB3, MT1X, MYO1B, NFE2L1, NIPA2, NKIRAS2, NKTR, NME6, NPIPA6, NPIPB5, NT5C, NT5E, NUP62, ODAD2, OSER1, PAG1, PALLD, PALS2, PAM, PC, PCBD2, PCCA, PDLIM7, PFKFB4, PIK3C3, PIN4, POFUT2, POLG, POLL, PPIE, PPIL3, PPP2R2D, PPRC1, PRMT7, PSME3IP1, PUF60, PXN, RABGEF1, RAD50, RBM39, RBM6, RCBTB2, RHEBL1, RILPL2, RMP64, RNF34, RPE, SCML1, SCN1A, SDR42E1, SEMA4F, SETX, SFXN5, SHROOM1, SLC29A1, SLC35G1, SLX9, SNRNP70, SOS1, SPAG1, SPATA20, SREBF1, SRGAP2B, SRRT, SS18, TACC2, TBC1D9B, TEDC2, TM7SF3, TMEM232, TNC, TNRC6C, TOLLIP, TRADD, TSEN15, TUFT1, TYMP, UBIAD1, UROS, WDR27, WDR31, WDR41, XPO6, YAF2, ZBTB1, ZBTB35, ZFTA, ZNF107, ZNF263, ZNF419, ZNF532, ZNF827, ZNG1A, ZNG1C, ZSCAN20, ZZEF1

Column: DataSheet2.xlsx-SE-geneSymbol
Genes (190): ABCC6, ABCD4, ABHD5, ACOT9, ACP1, AGAP4, AGAP6, AGO3, ALDH5A1, ANAPC16, ANKMY1, ANXA2, ANXA8, AP1S2, APBB2, APBB3, ARB2A, ARFIP2, ARHGAP12, ARHGAP44, ASCC2, ATG9A, BBOF1, BCS1L, BECN1, BICRA, BTD, C6orf136, CCSER2, CD44, CDKL3, CENPK, CEP57L1, CES4A, CKLF, CNOT1, COASY, CPLANE2, CROCC, CUTC, CYRIB, D2HGDH, DAG1, DBN1, DCAF8, DDX59, DENND4A, DENND4B, DGKH, DIP2C, DMD, DNAAF4, DNAH14, DNAJB14, DNHD1, DRAM1, DSTYK, DTX2, ENDOV, ENTREP3, EPN2, FAM13A, FANCI, FOSL1, GABRE, GAPVD1, GDAP2, GGA1, GSE1, GTF2B, GUK1, HBP1, HEMK1, HIVEP3, HM13, HMGXB4, HORMAD1, HRAS, HSF4, HUWE1, INVS, IRF7, JADE1, KANK1, KANK2, KATNA1, KIAA0753, KMT2E, KYAT1, MAGOHB, MAPK6, MATR3, MBNL3, METTL23, MFF, MROH6, MRPL22, MSRB3, MT1X, MYO1B, NFE2L1, NIPA2, NKIRAS2, NKTR, NME6, NPIPB5, NT5C, NT5E, NUP62, ODAD2, OSER1, PAG1, PALLD, PAM, PC, PCBD2, PCCA, PDLIM7, PFKFB4, PIK3C3, PIN4, POFUT2, POLG, POLL, PPIE, PPIL3, PPP2R2D, PPRC1, PRMT7, PSME3IP1, PUF60, PXN, RABGEF1, RAD50, RBM39, RBM6, RCBTB2, RHEBL1, RILPL2, RMP64, RNF34, RPE, SCML1, SCN1A, SDR42E1, SEMA4F, SETX, SFXN5, SHROOM1, SLC29A1, SLC35G1, SLX9, SNRNP70, SOS1, SPAG1, SPATA20, SREBF1, SRGAP2B, SRRT, SS18, TACC2, TBC1D9B, TEDC2, TM7SF3, TMEM232, TNC, TNRC6C, TOLLIP, TRADD, TSEN15, TUFT1, TYMP, UBIAD1, UROS, WDR27, WDR31, WDR41, XPO6, YAF2, ZBTB1, ZBTB35, ZFTA, ZNF107, ZNF263, ZNF419, ZNF532, ZNF827, ZNG1A, ZSCAN20, ZZEF1

Column: DataSheet2.xlsx-A3SS-GeneID; DataSheet2.xlsx-A3SS-geneSymbol
Genes (21): ABHD11, ACAD11, CEP131, CUTA, DENND1C, EIF2A, GPHRB, KRT7, NABP1, NOS1AP, PHOSPHO2, RBM6, SCARF2, SRSF5, UROS, WBP1, ZDBF2, ZNF395, ZNF419, ZNF559, ZNF764

Column: DataSheet2.xlsx-A5SS-GeneID; DataSheet2.xlsx-A5SS-geneSymbol
Genes (34): ABCD4, ARL6IP4, BCL9, CARD19, CCDC191, CDK11A, CHD3, CTNND1, DAG1, FRMD6, HSD17B4, IGFN1, IL32, LDAH, MATR3, MMS19, MTRES1, NCBP2, NPIPB5, NUCB2, PABPC4, PGAP3, POLL, PRMT7, PRPSAP2, RABGAP1L, RPL13A, SNF8, SRRM1, SYNJ2, TARBP2, TXNRD1, ZNF546, ZNF655

Column: DataSheet2.xlsx-TSSC4_KOvsWT_RI_significant-GeneID
Genes (71): ABCA7, ACAD11, ANKRD11, ANKZF1, APEX1, ARGLU1, ATXN2L, BAP1, BAX, CCDC82, COCH, COG4, COL25A1, CPSF7, DDIT3, DDX5, DNAJB2, EFHC1, EPS8L1, EWSR1, FTH1, GNG5, HAUS5, HLA-F, HMGN1, HNRNPH1, HNRNPL, IFT88, IRF9, ITGA3, JMJD7-PLA2G4B, KLHL21, LMLN, LUC7L, MARCHF6, MATR3, METTL17, MTO1, MYO1G, NAA40, NAGK, NIT2, NKTR, NONO, NR2C1, NUP62, OGT, PILRB, PLSCR3, PQBP1, PSMC3IP, PTPRM, QKI, RBM39, RBM6, RNF214, RPL13A, SETD5, SLC22A5, SRSF5, SRSF7, STK11, TLCD3A, TMEM107, TPT1, TROAP, U2AF1L4, ZG16B, ZGPAT, ZNF711, ZWINT

Column: DataSheet2.xlsx-TSSC4_KOvsWT_RI_significant-geneSymbol
Genes (70): ABCA7, ACAD11, ANKRD11, ANKZF1, APEX1, ARGLU1, ATXN2L, BAP1, BAX, CCDC82, COCH, COG4, COL25A1, CPSF7, DDIT3, DDX5, DNAJB2, EFHC1, EPS8L1, EWSR1, FTH1, GNG5, HAUS5, HLA-F, HMGN1, HNRNPH1, HNRNPL, IFT88, IRF9, ITGA3, JMJD7-PLA2G4B, KLHL21, LMLN, LUC7L, MATR3, METTL17, MTO1, MYO1G, NAA40, NAGK, NIT2, NKTR, NONO, NR2C1, NUP62, OGT, PILRB, PLSCR3, PQBP1, PSMC3IP, PTPRM, QKI, RBM39, RBM6, RNF214, RPL13A, SETD5, SLC22A5, SRSF5, SRSF7, STK11, TLCD3A, TMEM107, TPT1, TROAP, U2AF1L4, ZG16B, ZGPAT, ZNF711, ZWINT

Column: DataSheet2.xlsx-MXE-GeneID
Genes (248): ACAP2, ACAP3, ACAT1, ACIN1, ACP1, ADARB1, ADIPOR2, AGAP4, AKR1B1, ANKRD27, ANKRD36, ANP32B, ANXA5, AP3S1, APEX2, ARHGAP22, ARHGAP4, ASAH1, ASIC1, ASPH, ATAD3A, ATP1B3, ATP6V0A2, BCAS2, BIN1, BSDC1, BUD23, C1orf50, CARS1, CAST, CCDC136, CCM2, CCN5, CCT7, CD320, CD44, CD63, CHCHD2, CIP2A, CLEC16A, CLSTN1, CNPY4, COPE, COPS6, COPZ1, CPS1, CSE1L, CYRIB, DCTN5, DEK, DENND1A, DENND2B, DESI1, DHTKD1, DNAH11, DYNC1LI2, ECE1, EEF1AKMT2, EEF1D, EIF2AK1, EIF3H, EIF3J, EIF4G1, EIF6, ELL2, ELMOD3, EML2, EPB41L1, ESYT2, ETF1, ETHE1, EZR, FAM177A1, FARP2, FLVCR2, FNDC3B, GALNT2, GATA2, GGA2, GINM1, GIPC1, GNB2, GNG5, GPATCH8, GPN3, GSR, HDAC7, HDHD2, HNRNPA1, HNRNPA2B1, HNRNPH1, ICA1L, ICMT, IFRD2, IFT25, IGFBP7, IL6ST, ILF2, INTS11, ITGA11, IVNS1ABP, JADE1, JAG2, KCTD10, KDELR2, KHK, KIZ, KLHL13, KRR1, LAMA5, LARS1, LIG1, LMBR1, LPCAT1, LRP8, LRRC59, LTBP2, MACROH2A1, MAP2K4, MCRIP2, MDFIC, MDH1, ME1, MEMO1, MGAT4B, MKX, MRNIP, MRPL20, MRPS15, MSRB3, MTHFD1, MVK, MYLK, NAA15, NAA16, NADK2, NAXE, NBPF12, NCBP3, NCOR2, NEK7, NIT2, NPHP4, NPIPB5, NPLOC4, NSRP1, NUMA1, NUP160, NUP54, NUP98, OSBPL1A, OTUD5, PA2G4, PAPOLA, PAPSS1, PAXX, PEX16, PHAF1, PHB2, PIF1, PITHD1, PKP4, PLEKHA2, POLR2G, PPA2, PPHLN1, PPP2CA, PPP2R2D, PPRC1, PRH1, PRKAR2A, PSMC6, PTPRM, PXN, RAB18, RAB34, RABGAP1, RAC1, RAD23A, RALBP1, RAP1B, RBM23, RBX1, RFFL, RHEB, RHPN2, RNF126, RNF4, RPLP0, RPS12, SBNO1, SCP2, SELENBP1, SELENOF, SERPINE2, SHC1, SLC25A1, SLC25A13, SLC2A13, SLC50A1, SLC52A2, SLX9, SMYD3, SPOCK3, SRD5A3, ST3GAL3, TALDO1, TARS2, TCF3, TEAD1, TECR, TFB2M, TGFB1I1, TGM2, TKT, TMBIM6, TMC5, TMEM147, TMEM14C, TMEM230, TMEM65, TNFRSF10B, TNRC6B, TOLLIP, TONSL, TRIO, TRMT2A, TRMT2B, TRPM4, TSPAN14, TSPAN4, TXNRD1, UBAC1, UBAP2L, UBE2B, UBE2R2, UBE2V1, UBXN2A, UQCC1, VRK3, WNT5A, YAF2, YY1AP1, ZC3H18, ZCCHC24, ZDHHC4, ZFR, ZRANB2

Column: DataSheet2.xlsx-MXE-geneSymbol
Genes (250): ACAP2, ACAP3, ACAT1, ACIN1, ACP1, ADARB1, ADIPOR2, AGAP4, AKR1B1, ANKRD27, ANKRD36, ANP32B, ANXA5, AP3S1, APEX2, ARHGAP22, ARHGAP4, ASAH1, ASIC1, ASPH, ATAD3A, ATP1B3, ATP6V0A2, BCAS2, BIN1, BSDC1, BUD23, C1orf50, CARS1, CAST, CCDC136, CCM2, CCN5, CCT7, CD320, CD44, CD63, CHCHD2, CIP2A, CLEC16A, CLSTN1, CNPY4, COPE, COPS6, COPZ1, CPS1, CSE1L, CYRIB, DCTN5, DEK, DENND1A, DENND2B, DESI1, DHTKD1, DNAH11, DYNC1LI2, ECE1, EEF1AKMT2, EEF1D, EIF2AK1, EIF3H, EIF3J, EIF4G1, EIF6, ELL2, ELMOD3, EML2, EPB41L1, ESYT2, ETF1, ETHE1, EZR, FAM177A1, FARP2, FLVCR2, FNDC3B, GALNT2, GATA2, GGA2, GINM1, GIPC1, GNB2, GNG5, GPATCH8, GPN3, GSR, HDAC7, HDHD2, HNRNPA1, HNRNPA2B1, HNRNPH1, ICA1L, ICMT, IFRD2, IFT25, IGFBP7, IL6ST, ILF2, INTS11, ITGA11, IVNS1ABP, JADE1, JAG2, KCTD10, KDELR2, KHK, KIZ, KLHL13, KRR1, LAMA5, LARS1, LIG1, LMBR1, LPCAT1, LRP8, LRRC59, LTBP2, MACROH2A1, MAP2K4, MCRIP2, MDFIC, MDH1, ME1, MEMO1, MGAT4B, MKX, MRNIP, MRPL20, MRPS15, MSRB3, MTHFD1, MVK, MYLK, NAA15, NAA16, NADK2, NAXE, NBPF12, NCBP3, NCOR2, NEK7, NIT2, NPHP4, NPIPB5, NPLOC4, NSRP1, NUMA1, NUP160, NUP54, NUP98, OSBPL1A, OTUD5, PA2G4, PAPOLA, PAPSS1, PAXX, PEX16, PHAF1, PHB2, PIF1, PITHD1, PKP4, PLEKHA2, POLR2G, PPA2, PPHLN1, PPP2CA, PPP2R2D, PPRC1, PRH1, PRKAR2A, PRRC2B, PSMC6, PTPRM, PXN, RAB18, RAB34, RABGAP1, RAC1, RAD23A, RALBP1, RAP1B, RBM23, RBX1, RFFL, RHEB, RHPN2, RNF126, RNF4, RPLP0, RPS12, SBNO1, SCP2, SELENBP1, SELENOF, SERPINE2, SHC1, SLC25A1, SLC25A13, SLC2A13, SLC50A1, SLC52A2, SLX9, SMYD3, SPOCK3, SRD5A3, ST3GAL3, TALDO1, TARS2, TBC1D7, TCF3, TEAD1, TECR, TFB2M, TGFB1I1, TGM2, TKT, TMBIM6, TMC5, TMEM147, TMEM14C, TMEM230, TMEM65, TNFRSF10B, TNRC6B, TOLLIP, TONSL, TRIO, TRMT2A, TRMT2B, TRPM4, TSPAN14, TSPAN4, TXNRD1, UBAC1, UBAP2L, UBE2B, UBE2R2, UBE2V1, UBXN2A, UQCC1, VRK3, WNT5A, YAF2, YY1AP1, ZC3H18, ZCCHC24, ZDHHC4, ZFR, ZRANB2

Column: DataSheet4.xlsx-related_to_Figrue_8C-Unnamed_1; DataSheet4.xlsx-related_to_Figure_8D-Unnamed_1
Genes (7): BCL2L1, BMP4, IRS1, JAG1, JUP, TGFA, VEGFC
